Paper: PMC12351700
Gene lists read by software from the paper's tables and supplementary files (Rummagene). Names were converted to human gene symbols, whatever the organism studied; row order is not kept.

Column: IRNF_47_2538268.nxml-Table_1-Gene_symbol
Genes (32): CASP4, ATG10, ATG3, CANX, CAPNS1, NAMPT, RB1, KIF5B, HIF1A, SIRT1, NCKAP1, NFE2L2, CEBPZ, CFLAR, VAMP7, DNAJB9, CASP8, LAMP2, UVRAG, PEX3, EIF2A, PRKAR1A, SH3GLB1, RHEB, CDKN1B, ST13, EIF2S1, VMP1, MYC, ATG5, RB1CC1, PTEN
